Paper: PMC7373927
Source: Rummagene, which extracts columns of genes from supplementary tables. Genes are given as human symbols even where the study used another organism, and not in the table's order.

Column: EHF2-7-1520-s001.docx-0-genes
Caption: Patients' DNA was sequenced on a targeted panel of 31 genes (Table **S1**)  Table S1 panel of the 31 genes analyzed in the study  Click here for additional data file
Genes (24): CACNA1C, CACNA2D1, CACNB2, CASQ2, CTNNA3, DSC2, DSG2, DSP, HCN4, KCNE1, KCNE2, KCNH2, KCNJ2, KCNQ1, LMNA, NKX2-5, PKP2, PLN, PRKAG2, RYR2, SCN10A, SCN5A, TMEM43, TRDN

Column: EHF2-7-1520-s001.docx-0-genes_1
Caption: Patients' DNA was sequenced on a targeted panel of 31 genes (Table **S1**)  Table S1 panel of the 31 genes analyzed in the study  Click here for additional data file
Genes (7): MYBPC3, MYH6, MYH7, MYL2, TNNI3, TNNT2, TTR
